Paper: PMC5840792
Gene lists read by software from the paper's tables and supplementary files (Rummagene). Names were converted to human gene symbols, whatever the organism studied; row order is not kept.

Column: 12915_2018_492_MOESM1_ESM.docx-0-Gene_name
Caption: Golgi organization and stacking, as reviewed previously [4]. The golgins are a collection of **1**  Table S1. Human Golgi proteins examined, as well as their gene names, accession numbers, description of phenotype, and citations. (DOCX 147 kb)
Genes (23): ACBD3, AKAP9, BLZF1, CUX1, GCC1, GCC2, GOLGA1, GOLGA2, GOLGA3, GOLGA4, GOLGA5, GOLGA7, GOLGA8A, GOLGB1, GORAB, GORASP1, GORASP2, SCOC, TM9SF3, TMF1, TRIP11, USO1, ZFPL1
